Paper: PMC13717502
Gene lists read by software from the paper's tables and supplementary files (Rummagene). Names were converted to human gene symbols, whatever the organism studied; row order is not kept.

Column: Table1.docx-1-Marker
Genes (8): CD163, CD274, CD4, CD68, CD8A, CTLA4, FOXP3, NCR1
